Paper: PMC7889737 (part 4 of 4)
Source: Rummagene, which extracts columns of genes from supplementary tables. Genes are given as human symbols even where the study used another organism, and not in the table's order.

Column: NIHMS1656217-supplement-1656217_Supp_Tab1.xlsx-UVM-Uveal_Melanoma_UVM_TCGA_tumor_samples
Caption: overexpress genes important for cellular proliferation, mitotic spindle formation, and DNA repair (Fig. 1e, **Supplementary Table 1**)
Genes (87): ALG8, ARFGEF3, ARMCX1, ASB11, ATG4A, ATP10A, BMF, C9orf40, CCNQ, CDKN2B, CHRNA10, CTSG, EBP, EIF2S3, ELK1, EOLA1, EOLA2, FAM156A, FUNDC2, GNG8, GNL3L, GPHA2, GSPT2, HBEGF, HCCS, HNRNPH2, IDS, IKBKG, IL38, INPP1, KIFC3, KRT77, KRT85, LAS1L, LDOC1, LPIN2, MAGEB1, MAP3K5, MCTS1, MECP2, MORF4L2, MSL3, MTHFD1L, MTMR1, MUSK, OCRL, OR1E1, PABIR2, PARP6, PJA1, PJVK, PNMA3, PRPS1, PRPS2, RAB9A, RBMX2, RGR, RGS3, ROPN1L, SGCG, SH3RF3, SLC24A3, SLC25A14, SLC25A5, SOST, SSX1, SSX2, STXBP5, TBC1D25, TBL1X, TECPR2, TIMM8A, TLN2, TMEM164, TMLHE, TREX2, TRMT2B, TUSC1, UBE2A, USP27X, ZNF274, ZNF275, ZNF530, ZNF630, ZNF671, ZNF814, ZNF846
